Paper: PMC7889867
Gene lists read by software from the paper's tables and supplementary files (Rummagene). Names were converted to human gene symbols, whatever the organism studied; row order is not kept.

Column: 41598_2021_Article_83628.nxml--mRNA; 41598_2021_Article_83628.nxml--Ensemble_ID
Caption: First, the univariate Cox regression study of **2**  The detailed information of seven prognostic mRNAs significantly associated with overall survival in patients with breast cancerENSG00000102144ENSG00000196557ENSG00000131724ENSG00000115884ENSG00000147853ENSG00000120253ENSG00000162512
Genes (7): PGK1 IL13RA1 SDC1 NUP43 AK3 CACNA1H SDC3
